Paper: PMC4093824
Source: Rummagene, which extracts columns of genes from supplementary tables. Genes are given as human symbols even where the study used another organism, and not in the table's order.

Column: ajas-26-11-1523-3.nxml--Q_value
Caption: we infer that quantitative analysis of whole body plumage is not a simple trait (**Table 3**)  Top SNPs associated with plumage coloration by each partRNF144AIntronIntergenicXPO4LCLAT1E2F6
Genes (12): AKT3, FGF12, HELZ, MSI1, NT5C1B, PBX3, PPP1R9B, PRL, SGCD, TTC28, VRK1, XIRP1
